Paper: PMC13631577
Source: Rummagene, which extracts columns of genes from supplementary tables. Genes are given as human symbols even where the study used another organism, and not in the table's order.

Column: mmc1.docx-1-Kinase
Genes (72): MAPK8, CLK3, INSRR, MAP2K1, PKD1, KIT, RPS6KA3, PIM2, TSSK2, FGFR3, ALK, PTK2, SRPK3, CSF1R, MELK, CHEK2, MINK1, FGFR1, FER, RPS6KA2, FLT3, LTK, MAPKAPK3, PTK6, RPS6KA4, MAP4K2, EPHA8, MAP4K5, TEK, FES, DYRK1A, PHKG1, BMX, AKT3, PTK2B, BTK, SRC, IGF1R, FGR, MAPK10, MAP2K4, RET, INSR, MAP4K4, PHKG2, ROS1, MAPKAPK2, BLK, JAK2, MAPK9, CLK1, MAP2K2, DYRK1B, DAPK1, MAP2K6, SRPK1, RPS6KA5, CLK2, RAF1, MAP2K7, PKD2, AKT2, DYRK3, TSSK1B, MAP2K5, BRAF, RPS6KA6, PAK2, AXL, SGK1, MYLK2, PIM3
